Gene lists read by software from the paper's tables and supplementary files (Rummagene). Names were converted to human gene symbols, whatever the organism studied; row order is not kept.

Genes (8): AR, CTNNB1, EGFR, ESR1, HTR2A, INSR, JUN, PDGFRB
Column: gi-20078.nxml--Target
Caption: some of the proteins, a list of drug candidates is shown in the following **Table 1**  List of high degree nodes and the drug candidatesCTNNB1AREGFRHTR2AESR1INSRJUNPDGFRB

Paper: PMC8261268
